Gene lists read by software from the paper's tables and supplementary files (Rummagene). Names were converted to human gene symbols, whatever the organism studied; row order is not kept.

Genes (228): AASDHPPT, ADIPOQ, AK7, AKAP17A, AKT1, ALKBH8, AMER2, AMIGO2, AP1S2, APOBEC4, ARHGAP6, ARHGEF4, ARID2, ARSH, ASB11, ASMT, ATG2B, ATM, ATP10A, ATP23, ATP8A2, BCL11B, BDKRB1, BEND2, BLK, BMX, BOK, BRF1, BTBD6, C11orf87, C1orf21, CAB39, CACYBP, CCDC25, CCDC85C, CD99, CDCA4, CENPO, CEP170B, CLBA1, CLMN, CLSTN2, CLTRN, COA5, COLGALT2, COPB2, COPS9, CPAP, CRACDL, CRLF2, CRYL1, CWF19L2, CYFIP1, DCUN1D5, DEFB1, DGKG, DHRSX, DICER1, DRC1, DUSP28, DYNC2H1, EDEM3, EFR3B, EGFL6, EIF5B, ELMOD1, ESCO2, EXTL3, FAM167A, FAM168B, FANCB, FARP2, FBXO16, FDFT1, FGF9, FRMPD4, FZD3, GEMIN8, GNS, GPR148, GRIA4, GRIP1, GTPBP6, HDLBP, HEBP2, HELB, HERC2, HES6, HMGA2, IFT88, IL17D, IL17F, INF2, INPP4A, ITM2C, JADE3, JAG2, KBTBD3, KICS2, KLHL6, LAMC2, LATS2, LEMD3, LIPT1, LONRF2, LRIG3, LYG2, MICU2, MITD1, MMP13, MMP27, MON2, MOSPD2, MPHOSPH8, MRPL57, MRPS14, MRPS22, MSANTD4, MSL3, MSRA, MTMR6, MTMR9, MXRA5, NCF2, NEIL2, NHS, NIBAN1, NIPA1, NIPA2, NMNAT2, NMNAT3, NPAS2, NPAT, NPL, OCA2, OFD1, OTOS, PARL, PARP4, PBK, PDCL3, PDGFD, PER2, PIGA, PINX1, PKHD1, PLD4, PLEKHB2, PNOC, POGLUT3, POMC, PPM1H, PPP2R3B, PRKX, PSPC1, PTK2B, PTRHD1, PTTG1IP, PXYLP1, RAB39A, RABGAP1L, RAI2, RC3H1, RDX, REPS2, REV1, RNF17, RP1L1, RPAP3, RPL18A, RXYLT1, SACS, SCAF11, SCARA5, SCML2, SGCG, SHISA2, SIVA1, SKA3, SLC16A7, SLC35F2, SLC35F6, SLC38A1, SLC38A2, SLC38A4, SMG7, SPATA13, SRGAP1, ST6GAL1, STK25, SYAP1, SYNE3, TAFA2, TBC1D30, TBK1, TCEANC, TDRD9, TFAP2D, TLR7, TMEM131, TNN, TNR, TRAM2, TRIM35, TRIM42, TRPM2, TSEN15, TSGA10, TSPEAR, TUBGCP5, TXLNG, TXNDC9, UBE3A, UNC50, VPS8, VRK1, VWA3B, WIF1, XKR6, XPO4, XPOT, YAP1, YEATS2, ZBTB37, ZBTB42, ZC3H12C, ZDHHC20, ZNF395
Column: mmc2.xls-Sheet1-Unnamed_1
Caption: Supplementary Table 2Information on genes in the QTLs for the antibody level against infectious bronchitis virus

Genes (298): AASDHPPT, ACAT1, ACE2, ADIPOQ, ADSS1, AFF3, AK7, AKAP17A, AKT1, ALKBH8, AMIGO2, ANGPTL7, AP1S2, ARHGAP20, ARHGAP6, ARHGEF4, ARID2, ARPC5, ARSD, ARSH, ASB11, ASB9, ASMT, ASMTL, ATM, ATP10A, ATP23, ATP8A2, AVPR1A, BCL11B, BDKRB1, BDKRB2, BIRC2, BLK, BOK, BRF1, C1QTNF9, CACYBP, CCDC61, CCDC85C, CCNK, CD99, CDCA4, CENPO, CHRNA2, CHST10, CLC, CLDN15, CLMN, CLSTN2, CLTRN, CLU, CNGA3, COLGALT2, COPB2, COPS9, CRYL1, CSF2RA, CTPS2, CTSB, CUL5, CWF19L2, DCUN1D5, DDX10, DEFB1, DGKG, DHRSX, DICER1, DNAJC27, DUSP28, DYNC2H1, EDEM3, EEF1AKMT1, EFHC1, EFR3B, EGFL6, EIF5B, ELMOD1, ELP3, EPHX2, ETV5, EXTL3, FAM167A, FANCB, FBXO16, FDFT1, FDX1, FOXL2, FRMPD4, FZD3, GABRA5, GABRB3, GABRG3, GATA4, GEMIN8, GJA3, GJB6, GLRA2, GLRX5, GNS, GPC1, GPM6B, GPR35, GPR52, GPR55, GRIA4, GRIP1, GRPR, GSC, GTPBP6, GUCY1A2, H2AC12, HDLBP, HEBP2, HELB, HERC2, HES6, HMBOX1, HMGA2, HS6ST1, IFT88, IL17F, INPP4A, INTS9, ITM2C, JADE3, JAG2, KBTBD3, KLHL24, KLHL6, LAMC1, LAMC2, LATS2, LEMD3, LGALS1, LGALS12, LGALS13, LGALS4, LIPT1, LLPH, LONRF2, LRIG3, LYG2, MCM3, MGAT4A, MICU2, MIPEP, MITD1, MMP1, MMP13, MMP27, MMP3, MMP7, MON2, MOSPD2, MRPL30, MRPL57, MRPS14, MRPS22, MSANTD4, MSL3, MSRA, MSRB3, MTMR6, MTMR9, MXRA5, NCF2, NCOA1, NEIL2, NHS, NIBAN1, NIPA1, NIPA2, NLGN4X, NMNAT2, NPAS2, NPAT, NPL, NUDT14, NUP58, OCA2, OFD1, OTOF, P2RY8, PAPOLA, PAQR8, PARL, PBK, PDCL3, PDGFD, PER2, PIGA, PIK3CB, PINX1, PLCXD1, PLD4, PLEKHB2, PNOC, POGLUT3, POMC, PPM1H, PPP2R3B, PRKX, PRPS2, PRSS55, PSPC1, PTRHD1, PXYLP1, RAB9A, RABGAP1L, RAI2, RASSF3, RBBP7, RBP1, RBP2, RC3H1, RDX, REPS2, REV1, RGL1, RGN, RP2, RPAP3, RPL18A, RXYLT1, SACS, SAP18, SCARA5, SCML2, SELENOI, SERPINC1, SETD3, SGCG, SHISA2, SHOX, SIVA1, SLC16A7, SLC25A36, SLC25A6, SLC35F2, SLC35F6, SLC38A1, SLC38A2, SLC38A4, SLC9A7, SMG7, SOX7, SPATA13, SPSB4, SRGAP1, ST6GAL1, STK25, STMN4, SUMO3, SYAP1, TAFA2, TBC1D30, TBK1, TCEANC, TDRD9, TFAP2B, TLR7, TMBIM4, TMEM123, TMEM131, TMEM179, TNFRSF19, TNN, TNR, TRAM2, TRAPPC2, TRIM35, TRIM42, TRPM2, TSEN15, TSPEAR, TXLNG, TXNDC9, UBE2G2, UBE3A, UNC50, USP15, VAMP2, VEGFD, VMO1, VPS8, VRK1, WIF1, XG, XKR6, XPO4, XPOT, YAP1, ZBTB37, ZDHHC20, ZMYM2, ZNF395, ZRSR2
Column: mmc2.xls-Sheet1-Unnamed_6
Caption: Supplementary Table 2Information on genes in the QTLs for the antibody level against infectious bronchitis virus

Paper: PMC7106259
